Paper: PMC12663544
Gene lists read by software from the paper's tables and supplementary files (Rummagene). Names were converted to human gene symbols, whatever the organism studied; row order is not kept.

Column: 41598_2025_26690_MOESM1_ESM.docx-0-Gene
Genes (5): ACTB, NADK, NAPRT, NAMPT, G6PD
